Source: Rummagene, which extracts columns of genes from supplementary tables. Genes are given as human symbols even where the study used another organism, and not in the table's order.

Genes (5): FLT1, ITGB1, PTGS2, TGFA, TNFRSF10B
Column: mmc4.pdf-17-HCC-related_signaling

Genes (7): BCL2, CCL2, CXCL10, CXCL12, IKBKB, SOCS3, TNF
Column: mmc4.pdf-18-CXCL8

Genes (6): CCL3, CCR2, CXCR4, MMP13, MMP9, SMAD6
Column: mmc4.pdf-18-Unnamed_0

Genes (5): BAX, FADD, FAS, SMAD7, TP53
Column: mmc4.pdf-18-TGFBR2

Paper: PMC11840487
